Source: Rummagene, which extracts columns of genes from supplementary tables. Genes are given as human symbols even where the study used another organism, and not in the table's order.

Genes (39): PIM2, KDM5C, BCOR, MPP1, RBBP7, CD99, FAM120C, PABIR2, KDM6A, DDX3X, IL2RG, FUNDC1, P2RY8, SMC1A, UBE2A, SYAP1, PGK1, KIF4A, CENPI, PLCXD1, EIF1AX, PRKX, ASMTL, GPR174, PNPLA4, SLC25A14, ZRSR2, RPL10, GTPBP6, UPRT, USP9X, ZFX, MORF4L2, PIN4, EIF2S3, PJA1, SLC25A6, DHRSX, TAF1
Column: 41467_2020_17051_MOESM9_ESM.xlsx-Sheet1-X_LCL
Caption: patient and control tissues: +21, +X and -X (see “Methods”, Fig. 3b, Supplementary Dataset **6**)  Supplementary Data 6

Genes (32): PTTG1IP, SOD1, PDE9A, GART, CFAP298, PRMT2, IFNGR2, PCNT, MORC3, IFNAR2, IFNAR1, PFKL, RUNX1, TCP10L, WDR4, LRRC3, BRWD1, RIPK4, CRYZL1, BTG3, DONSON, CLDN14, FTCD, SON, GET1, RRP1B, PDXK, BACH1, MRPS6, CBS, TMEM50B, B3GALT5
Column: 41467_2020_17051_MOESM9_ESM.xlsx-Sheet1-21_brain
Caption: patient and control tissues: +21, +X and -X (see “Methods”, Fig. 3b, Supplementary Dataset **6**)  Supplementary Data 6

Genes (31): BTG3, DONSON, CBS, IFNAR2, RIPK4, WDR4, RUNX1, B3GALT5, IFNGR2, GET1, TMEM50B, SON, PDE9A, RRP1B, SOD1, CLDN14, KCNJ6, LRRC3, NCAM2, AGPAT3, CFAP298, IFNAR1, FTCD, BACH1, PRMT2, PFKL, TFF1, MRPS6, LSS, GART, S100B
Column: 41467_2020_17051_MOESM9_ESM.xlsx-Sheet1-21_LCL
Caption: patient and control tissues: +21, +X and -X (see “Methods”, Fig. 3b, Supplementary Dataset **6**)  Supplementary Data 6

Genes (17): SLC25A1, SNAP29, RANBP1, COMT, UFD1, MAPK1, ARVCF, PRODH, GP1BB, TRMT2A, ZDHHC8, DGCR6, DGCR8, HIRA, TSSK2, TBX1, GSC2
Column: 41467_2020_17051_MOESM4_ESM.xlsx-CNV_genes-del22q11_2
Caption: CNV’s MS change map to the same publicly available atlas of gene expression for ~**1**  Supplementary Data 1

Genes (44): CD44, LDLRAD3, BDNF, EIF3M, RAG2, NAT10, MPPED2, TRAF6, IMMP1L, COMMD9, SLC1A2, HIPK3, APIP, TCP11L1, ELF5, PRRG4, FSHB, LIN7C, PAMR1, DEPDC7, LGR4, TRIM44, QSER1, CCDC73, PDHX, CCDC34, PRR5L, ANO3, CSTF3, FBXO3, EHF, FJX1, BBOX1, IFTAP, KCNA4, CAPRIN1, ABTB2, FIBIN, PAX6, CD59, CAT, KIF18A, DNAJC24, ELP4
Column: 41467_2020_17051_MOESM4_ESM.xlsx-CNV_genes-del11p13
Caption: CNV’s MS change map to the same publicly available atlas of gene expression for ~**1**  Supplementary Data 1

Genes (40): PLP1, RELN, GALNTL6, MAG, UGT8, ADGRV1, IFITM1, LRP1B, ABCB1, CLDN5, SLA, CCL3, LHFPL3, TAC3, ETNPPL, PCP4, CBLN2, CD74, THSD7A, GABRB2, FGF13, MBP, NEFM, TSHZ2, HS3ST4, GRIK1, CXCL14, APBB1IP, CNTN5, ATP1A2, TAC1, NRGN, APOLD1, ZNF804B, HTR2C, RALYL, ERBB4, KCNIP4, SLC1A2, CCK
Column: 41467_2020_17051_MOESM8_ESM.xlsx-Sheet1-Genes
Caption: of cell-type maps in the human cortex, we compiled cell-specific gene sets (N = **5**)  Supplementary Data 5

Genes (43): KCNIP4, GALNTL6, CCL3L3, MOBP, KIT, FLT1, DLC1, CNR1, GPC5, TNR, LPAR6, ENC1, NRGN, LRRC4C, TMSB10, CAVIN2, CNTNAP2, PLP1, RGS5, GAD1, PCDH15, SST, KCNQ5, MYT1L, DOCK8, RORB, GJB6, SEMA3E, DPP10, CNP, CXCL14, SELE, SGCZ, TUBA1B, SLC1A2, CTNNA2, PTPRD, SYNPR, SLC1A3, VIP, DHRS9, AQP4, ADARB2
Column: 41467_2020_17051_MOESM8_ESM.xlsx-Sheet1-Unnamed_5
Caption: of cell-type maps in the human cortex, we compiled cell-specific gene sets (N = **5**)  Supplementary Data 5

Genes (42): ZNF385D, PLCB1, CFH, SH3TC2, PTPRD, UCHL1, CLDN5, SNAP25, ADARB2, KBTBD8, ADGRV1, PCDH15, CXCL14, ADAM28, PRELID2, TNR, CNTN5, EBF1, SYT1, RELN, IL1RAPL2, ASIC2, BMPR1B, R3HDM1, ST18, ERMN, ABTB3, ROBO2, POSTN, MLIP, GAD2, LRMDA, RGS12, TAC3, CCL4L1, ITIH5, KCNIP4, GJA1, COL5A3, NTNG1, OLFM1, CD34
Column: 41467_2020_17051_MOESM8_ESM.xlsx-Sheet1-Unnamed_6
Caption: of cell-type maps in the human cortex, we compiled cell-specific gene sets (N = **5**)  Supplementary Data 5

Genes (44): CNP, SLC44A1, CCL4, GAD2, ZNF385D, TNFSF18, PTPRD, KIAA1217, SLC19A1, SLC25A18, SST, GPM6A, ERBB4, NEFL, ST6GAL1, TAFA1, CNDP1, CCK, COL5A2, FGFR3, TGM2, GRIK1, TENM2, TESPA1, SYNPR, ADARB2, CA8, CNR1, OLFM1, RNF220, DCC, CLSTN2, PHACTR1, RGS12, CHN1, ADIRF, NXPH1, CYSLTR2, A2M, OLFM3, RGS1, PTPRZ1, FBXW7, ATP10A
Column: 41467_2020_17051_MOESM8_ESM.xlsx-Sheet1-Unnamed_7
Caption: of cell-type maps in the human cortex, we compiled cell-specific gene sets (N = **5**)  Supplementary Data 5

Genes (48): MAP1B, GPC5, NXPH1, ITGAX, ZNF98, P2RY12, IQCJ-SCHIP1, ID2, DPP10, RXFP1, CRH, RORB, EPAS1, IL1A, SMOC1, INPP4B, SLC1A2, ZNF385D, TSHZ2, CELF2, CDH12, CLDN11, CNTNAP2, NEFL, IFI27, SLC6A12, GAD2, RNF220, PLXDC2, RGS12, CNR1, CTNNA3, GAP43, SCG2, ALK, GAD1, SLC22A10, ABCG2, CERCAM, RNASET2, MCTP2, GABBR2, LDB3, ERBB4, GFAP, DSCAM, POU6F2, ATP1A2
Column: 41467_2020_17051_MOESM8_ESM.xlsx-Sheet1-Unnamed_8
Caption: of cell-type maps in the human cortex, we compiled cell-specific gene sets (N = **5**)  Supplementary Data 5

Genes (43): PDGFRA, LRP1B, LDB2, RGS12, NBPF10, DPP10, YWHAG, TMSB4X, LAMA2, IQCJ-SCHIP1, ADGRF5, MSR1, ABCB1, PTCHD4, PTPRZ1, NRG1, CFI, CXCL14, SDC4, SNAP25, ADAM28, OPRK1, KCNT2, LRRTM4, MBP, CSF3R, SYT1, GALNTL6, CNR1, EDNRB, CD74, KCNC2, VCAN, TMEM144, CDH19, SDK1, NPY, CSMD1, PTPRD, KIAA1217, SLC1A3, ERBB4, PLCXD3
Column: 41467_2020_17051_MOESM8_ESM.xlsx-Sheet1-Unnamed_9
Caption: of cell-type maps in the human cortex, we compiled cell-specific gene sets (N = **5**)  Supplementary Data 5

Genes (39): CABP1, C1QB, TMSB10, DLGAP2, SEMA5A, C3, LRRC4C, CNTN5, ID4, GABRG3, CPNE4, PTPRD, TM4SF1, SLC6A1, COLEC12, COL9A1, NCAM2, GAD2, TF, RAB3C, SYT1, B2M, PLXDC2, ERBB4, PLEK, SLC2A1, ADCY4, ROBO2, SORBS2, TENM2, ZNF804A, PRELID2, COL5A3, OLFM1, SLC14A1, COXFA4L2, ROBO3, HPSE2, PCSK2
Column: 41467_2020_17051_MOESM8_ESM.xlsx-Sheet1-Unnamed_10
Caption: of cell-type maps in the human cortex, we compiled cell-specific gene sets (N = **5**)  Supplementary Data 5

Genes (51): POU6F2, THSD7A, CALB1, VSNL1, AQP4, DPP10, PDZD2, VCAN, SYT1, VCAM1, ATRNL1, KCNC2, CSF3R, FGFR3, ADGRV1, MDGA2, CHN1, GRIP1, SGCZ, RYR2, PDZRN4, MBP, KCTD16, CLDN11, ALDH1L1, TAC1, SLC6A11, ERBB4, ITPR2, ROBO2, EPN2, ITIH5, CTNNA3, RGS12, LUZP2, CXCL14, RANGRF, NR2F2, MECOM, EPAS1, FLT1, CLDN10, PRKCB, TAFA1, PIK3AP1, FOLH1, FOLR2, C8orf34, ROBO1, SNTG1, RBMS3
Column: 41467_2020_17051_MOESM8_ESM.xlsx-Sheet1-Unnamed_11
Caption: of cell-type maps in the human cortex, we compiled cell-specific gene sets (N = **5**)  Supplementary Data 5

Genes (48): LDB2, VWF, SPOCK3, SLC5A11, AGT, FLT1, EPAS1, SYNPR, DTNA, CHN1, TAFA1, CALB2, MOBP, FYB1, KLK6, NRG1, CHI3L1, STXBP5L, CNTNAP4, CNTNAP2, C3, CBLN4, FGFR3, ABCG2, ENC1, LRRK1, LUZP2, COL5A3, XYLT1, SLIT2, CRH, VIP, SLC44A1, TM4SF18, ITGA8, NRGN, POU6F2, KCNC2, ERC2, TLR1, FOXP2, DCN, KCNAB3, PTPRT, NEFM, C3AR1, GALNTL6, DOCK4
Column: 41467_2020_17051_MOESM8_ESM.xlsx-Sheet1-Unnamed_12
Caption: of cell-type maps in the human cortex, we compiled cell-specific gene sets (N = **5**)  Supplementary Data 5

Genes (48): FRMPD4, ARPP21, KALRN, KCNAB1, SLC5A11, CLDN11, HS3ST4, RGS12, MECOM, MAF1, PRELID2, P2RX4, ZNF385D, NXPH1, TBXAS1, SLCO1C1, COL1A2, PDP1, CNR1, ADARB2, PRODH, COBLL1, OLR1, LRRTM4, EPN2, CCK, CNTN2, SLC4A4, FRAS1, PITPNC1, LINGO2, LMO4, P2RY12, NCDN, HS6ST3, CNTNAP2, PLEKHH2, HIGD1B, PVALB, ZMAT4, COL9A1, NTNG2, CHRNA7, ATP1A2, GRIK2, HLA-B, ROBO2, RHOU
Column: 41467_2020_17051_MOESM8_ESM.xlsx-Sheet1-Unnamed_13
Caption: of cell-type maps in the human cortex, we compiled cell-specific gene sets (N = **5**)  Supplementary Data 5

Genes (46): FYB1, HS3ST4, CALM1, CST3, ATP2B2, NPAS3, CDK19, COL5A2, RIMBP2, GPX3, CHST11, FOS, TF, RORB, ITM2A, VWF, XYLT1, ALCAM, PDE4D, BMPR1B, PCDH15, DLC1, SV2C, GAD1, MARCKS, FRAS1, NOTCH3, INPP5D, DTNA, CSMD1, PTPRC, THSD7B, TOX, TMEM132C, HLA-E, LDB2, IL33, GRIK1, SLC9A9, ARHGAP25, GPAM, CAMKV, TMEM144, MOBP, PENK, SCG2
Column: 41467_2020_17051_MOESM8_ESM.xlsx-Sheet1-Unnamed_14
Caption: of cell-type maps in the human cortex, we compiled cell-specific gene sets (N = **5**)  Supplementary Data 5

Genes (50): SCD, TUBA1B, CNTNAP2, SLC14A1, RGS12, TPD52L1, PTPRD, ITIH5, ANXA1, PTPRT, LMO4, MS4A7, TBXAS1, CERCAM, EBF1, HSPB1, SLC17A7, ADAMTS18, SLC5A11, SLC24A3, KHDRBS2, PHACTR2, ANXA3, SYT14, ROBO2, ABHD2, CLSTN2, CHGB, NOVA1, DAB1, PCP4, LSAMP, PHACTR1, ACSBG1, NEFL, HPSE2, A2M, IFI27, ST18, HLA-DPA1, XKR4, ERBB4, NKAIN3, SLC8A1, SLC6A1, SAMSN1, FGF13, OLFM1, GRIP2, SOX6
Column: 41467_2020_17051_MOESM8_ESM.xlsx-Sheet1-Unnamed_15
Caption: of cell-type maps in the human cortex, we compiled cell-specific gene sets (N = **5**)  Supplementary Data 5

Genes (48): FRMD4B, KIAA1217, SLC2A1, HAVCR2, CDH6, ID4, GABRA1, UNC5D, CALM3, SGK2, DSCAM, COL21A1, TTLL7, CNTNAP2, CRH, ITGA1, PRKCB, MAFB, IFITM3, SYNDIG1, POU6F2, CPNE4, GRID2, C1QB, RBMS3, PITPNC1, ERBB3, GRIP2, HS3ST5, PNMA2, DNER, TMEM132D, IGFBP7, DENND3, KHDRBS2, IPCEF1, GRIK2, WIF1, ROBO1, PHACTR1, ARPP19, CRYM, ATP10A, SCD, RANBP3L, DGKB, TENM2, RALYL
Column: 41467_2020_17051_MOESM8_ESM.xlsx-Sheet1-Unnamed_16
Caption: of cell-type maps in the human cortex, we compiled cell-specific gene sets (N = **5**)  Supplementary Data 5

Genes (44): PTPRC, ETNPPL, PDZRN4, MYRF, CNTNAP5, SHISA8, ABCB1, TAFA2, NLRP3, KCNQ5, MOG, MLC1, WIF1, CTSB, EPAS1, CNR1, ITM2A, DNER, EYA4, RTN1, KIRREL3, IGFBP7, CYP1B1, GAD1, FYB1, RIMS2, KIT, ST6GALNAC5, GALNTL6, PACC1, HS3ST4, RYR3, BCAN, FPR1, PTPRD, SMIM43, CAP2, LMO4, PTPRM, PAPLN, GRIN3A, MEGF11, OLIG2, CADPS2
Column: 41467_2020_17051_MOESM8_ESM.xlsx-Sheet1-Unnamed_17
Caption: of cell-type maps in the human cortex, we compiled cell-specific gene sets (N = **5**)  Supplementary Data 5

Genes (52): DCN, PTHLH, MOG, LRP1B, MAG, SLC38A11, CDH13, COL9A1, SLC5A11, HS3ST2, SNTG1, IQCJ-SCHIP1, SEMA5A, LANCL3, ABCG2, TLR2, TLE4, PDGFRB, PLD5, LEF1, SYNPR, HLA-DRB1, MGST1, MEF2C, THY1, TTLL7, ZNF98, SV2C, PTPRM, C1QC, LMO4, GLUL, LHFPL3, C8orf34, ZNF385D, HIF3A, SNX22, DOCK5, OTULINL, YWHAH, GAD2, CNTN5, ATP10A, NR2F2, RXFP1, RORA, ITM2A, HPCAL1, ARHGAP24, CADPS, GPR37L1, RELN
Column: 41467_2020_17051_MOESM8_ESM.xlsx-Sheet1-Unnamed_18
Caption: of cell-type maps in the human cortex, we compiled cell-specific gene sets (N = **5**)  Supplementary Data 5

Genes (43): GLI3, FGD2, CSMD1, FSTL5, SYT16, CLCA4, GRIK3, SMOC1, KCNAB1, TREM2, IL18, MYO16, GNG11, MYH11, AOAH, CNTN5, ID1, PEBP1, CNP, JUN, TTL, DUSP1, GALNTL6, MAP1B, LHFPL3, CD83, HTR1E, ENPP2, SLC14A1, MLIP, EPN2, KIAA1217, CNTNAP2, GJA1, IL1RAPL2, COBLL1, CDH9, OLIG1, DNER, GALNT14, CADPS, EDN3, LRFN5
Column: 41467_2020_17051_MOESM8_ESM.xlsx-Sheet1-Unnamed_19
Caption: of cell-type maps in the human cortex, we compiled cell-specific gene sets (N = **5**)  Supplementary Data 5

Genes (49): SDK1, KCNIP4, ERG, TPD52L1, VSNL1, CLSTN2, OPALIN, FTH1, ATP2B1, OPCML, TGM2, ROBO2, SLC4A4, R3HDM1, ZNF804A, TAFA2, SCD, TAFA1, IGF1, HIGD1B, CNDP1, TENM3, ARL4C, LRRC4C, AQP4, IL1RAPL2, SOX6, DLX1, FREM1, CD14, CSF1R, MGAT4C, GRIK1, PIP4K2A, RASGEF1C, SLC39A10, SLC6A1, SYT15, SLC39A12, KCNT2, ATP1B1, COL11A1, SLAIN1, SYK, NPAS3, GRM7, PDLIM1, SLIT2, PIK3CG
Column: 41467_2020_17051_MOESM8_ESM.xlsx-Sheet1-Unnamed_20
Caption: of cell-type maps in the human cortex, we compiled cell-specific gene sets (N = **5**)  Supplementary Data 5

Genes (49): MAP7, GJA1, ROBO2, ZNF385D, S100A10, PEX5L, CALM1, HPSE2, QDPR, THEMIS, NOVA1, CLSTN2, OPALIN, CALD1, CD300A, PIP4K2A, TENM3, MECOM, SEMA5B, RYR3, NCAN, PLCE1, PCLO, SHISA6, SLC6A12, UTRN, SNAP25, ZMAT4, MMD2, SLC24A3, KIF13A, ACOT11, NECAB2, NRGN, MEF2A, TRPC3, SLCO2B1, NRG3, PEG3, ABCB1, RGS6, KCNIP4, TREM2, ENC1, SAMSN1, ADGRB3, TRIM9, TAC1, SCG2
Column: 41467_2020_17051_MOESM8_ESM.xlsx-Sheet1-Unnamed_21
Caption: of cell-type maps in the human cortex, we compiled cell-specific gene sets (N = **5**)  Supplementary Data 5

Genes (49): CALM3, RYR3, PAMR1, EGFR, RGS5, CHGA, PLD5, NKAIN3, DOCK8, GNG11, TNK2, TSPAN7, TMEM165, IGF1, DPP10, GRM8, CLU, CSF1R, TAFA2, EPS8, HIGD1B, FGD2, ATP1B2, LRRC4C, KIT, ALK, SNRPN, MMP16, SYT1, DCC, NIN, ADAMTS17, PTPRM, NRXN3, GPCPD1, GPRC5A, C3, PRMT8, NGEF, KCNH8, EPHB6, AGAP1, ENPP2, SCG2, SLC38A11, SOX6, FGF12, RALYL, ARL4C
Column: 41467_2020_17051_MOESM8_ESM.xlsx-Sheet1-Unnamed_22
Caption: of cell-type maps in the human cortex, we compiled cell-specific gene sets (N = **5**)  Supplementary Data 5

Genes (49): CHL1, DLGAP1, XKR4, ABTB3, HS6ST3, PDZRN4, ADRA1A, PAMR1, A2ML1, DIRAS2, CLDN11, MAN2A1, NOTCH3, KLHL6, SLC6A1, CSF2RA, VSIG4, MSI2, CCK, MEF2C, AHI1, GAD1, UTRN, L3MBTL4, RGS4, GRIN3A, ACTA2, SYT1, ARHGAP22, CYB5R2, EGFL7, SLC12A5, OLFM1, GRIP1, VSNL1, AGBL4, QKI, ZCCHC12, LST1, FOXP2, LDB2, BRINP3, SATB2, COBLL1, PODXL, ROBO1, SLC35F1, CLU, SLC24A2
Column: 41467_2020_17051_MOESM8_ESM.xlsx-Sheet1-Unnamed_23
Caption: of cell-type maps in the human cortex, we compiled cell-specific gene sets (N = **5**)  Supplementary Data 5

Genes (47): RXFP1, RGS20, NWD2, NEFM, PTPRB, INPP4B, C1QB, C1QA, ADRA1A, SLC2A5, RAPGEF5, ZMAT4, CSMD1, ADAMTS17, KALRN, COL25A1, ATP8B4, B2M, AGBL4, SYNPR, PLEKHH1, CHRM3, LCP1, GRIA2, HS3ST2, NDRG2, INMT, HHIP, GRIK2, TAFA2, LSAMP, GALNTL6, ENPP2, KCNT2, LAMA1, SLC20A2, NTNG1, TRHDE, MYCT1, CA10, SOX6, LUZP2, TRPS1, LAMP5, MDGA2, OPCML, NHSL1
Column: 41467_2020_17051_MOESM8_ESM.xlsx-Sheet1-Unnamed_24
Caption: of cell-type maps in the human cortex, we compiled cell-specific gene sets (N = **5**)  Supplementary Data 5

Genes (48): TAGLN3, CDK18, NPTN, CLMN, CSMD2, CAVIN2, SLCO1C1, SORCS2, A2M, AGAP1, RYR2, PTPRG, INPP5D, EBF1, PRSS35, BDP1, PAX6, GAD1, MYO1B, BCAN, ATP8B4, SDK1, KHDRBS2, SERTM1, THSD7A, TENM3, PTAFR, VWC2, CHN1, CALB2, LMO4, PTPRK, SORBS2, TMEM132D, RALYL, CDH13, COL5A2, GNAS, BHLHE41, SYNPR, ROBO1, SDC3, QDPR, EDIL3, SORCS3, CPNE4, PLEKHH1, MCTP1
Column: 41467_2020_17051_MOESM8_ESM.xlsx-Sheet1-Unnamed_25
Caption: of cell-type maps in the human cortex, we compiled cell-specific gene sets (N = **5**)  Supplementary Data 5

Genes (51): ANKRD26, THSD7A, PTPN6, GAD1, HLA-DRA, ETNPPL, CUX1, COL25A1, KHDRBS3, CARNS1, MYO1B, LRRC39, BSG, FBXL7, EMCN, SLC13A5, CCK, STMN2, SGCZ, ROBO1, SCN2A, HSPA2, KIF26B, CTNNA3, CRYAB, ATP1B2, BEX1, PCLO, MMP16, KCNQ5, PREX2, HSD17B6, ID3, OLFM3, IGSF6, BASP1, SYTL5, KCNH7, HLA-E, PLCXD3, RYR2, SFMBT2, HPSE2, EBF1, LRRTM4, LAMP2, PLPPR1, TFPI, NRGN, SPARCL1, FSTL4
Column: 41467_2020_17051_MOESM8_ESM.xlsx-Sheet1-Unnamed_26
Caption: of cell-type maps in the human cortex, we compiled cell-specific gene sets (N = **5**)  Supplementary Data 5

Genes (47): PTPRT, CLDN5, CASQ2, FAM177B, TUBB2A, P2RY1, CUX2, VSNL1, NXPH1, SYNJ2, VWC2L, PODXL, PHACTR1, RGS20, NRXN3, ADGRL2, SNTG1, GRIP1, PAIP2B, TSPYL1, FSTL5, AP1S2, MYO16, SYNE2, GRM8, MAF, NR4A2, PLCXD3, SCD5, MGAT4C, SCD, CCR5, SLC24A3, LDB2, SDK1, SPARCL1, GRM7, RHBDL2, RGS7, CARMIL1, ENTREP2, CAMK2A, KLF2, CARNS1, CSPG5, STK32A, TMEM130
Column: 41467_2020_17051_MOESM8_ESM.xlsx-Sheet1-Unnamed_27
Caption: of cell-type maps in the human cortex, we compiled cell-specific gene sets (N = **5**)  Supplementary Data 5

Genes (41): PVALB, AP1S2, MYO16, PTPRT, CHRNA7, VAV3, PEX5L, SLC38A11, CNP, CNTNAP2, PRNP, PKP2, SYNPR, NOSTRIN, ENO2, BCL2A1, SLC38A5, PPFIBP1, HLA-DMA, GPR17, CUX2, EFEMP1, GRIK2, MEF2A, PRR16, PLA2G5, UNC80, TSC22D1, HIF3A, UGT8, PTPRR, LRRC4C, ARL4C, HTRA1, ICAM2, MOSPD2, OLFM3, RARB, PTPRM, NCALD, ITGAX
Column: 41467_2020_17051_MOESM8_ESM.xlsx-Sheet1-Unnamed_28
Caption: of cell-type maps in the human cortex, we compiled cell-specific gene sets (N = **5**)  Supplementary Data 5

Genes (47): CA10, RBMS3, C8orf34, TACR1, CKB, CX3CR1, HLA-C, ESAM, GRIK1, LRRTM4, GFAP, SLC9A9, IGF1, GAPDH, ANLN, TXNIP, FRMD4A, IFI16, NDRG2, ABCA2, SNAP25, TENM4, NEFL, PRUNE2, DLG2, SOX9, FSTL4, MT3, CCDC50, DOCK10, MAF, ZKSCAN1, GPR183, POU6F2, DCC, QKI, CUX2, TRIB1, CAMK2N1, RERG, IL6, SPOCK3, ABCG2, NLGN1, ANK1, NCAM2, TLE4
Column: 41467_2020_17051_MOESM8_ESM.xlsx-Sheet1-Unnamed_29
Caption: of cell-type maps in the human cortex, we compiled cell-specific gene sets (N = **5**)  Supplementary Data 5

Genes (49): NSG2, KALRN, THEMIS2, TYROBP, CD81, FOXN2, VWC2, GRIP1, CAVIN1, TMSB10, PTPRB, PCDH11X, SHISA9, RGS10, KCNB2, STXBP5L, ADGRF5, CYTH3, MOG, MTUS2, LDB2, CDH9, DOCK10, BEX1, NAV3, GRIN2A, RORB, FRMD4B, PTPRR, GJB1, SFXN5, KCNIP4, AEBP1, STOX1, HS6ST2, NAV1, IRAG1, FOXP2, LRP1B, TUBA1A, INA, STON2, GNG2, IGF1, PODXL, DPP6, MIS18BP1, PROX1, TMEFF2
Column: 41467_2020_17051_MOESM8_ESM.xlsx-Sheet1-Unnamed_30
Caption: of cell-type maps in the human cortex, we compiled cell-specific gene sets (N = **5**)  Supplementary Data 5

Genes (46): SELENOP, CAMK2A, ADORA2B, KHDRBS3, MPEG1, LINGO2, STMN1, GRIP1, SRRM4, SULT4A1, CNTN2, APBB1IP, SYT1, CYFIP1, MS4A14, ERBB4, TIMP2, ESAM, MEGF11, TBX15, BCL11B, TLL1, SNTG1, SFXN5, SLC4A4, TBX3, CHST11, ST6GAL1, SPOCK2, PARD3, UPP1, RORA, GRIK1, DOCK5, CMYA5, ATP1A1, R3HDM1, DAB1, SLC17A7, SLC35F1, MGAT4C, CD86, KCNIP1, SOX5, MT3, LGI4
Column: 41467_2020_17051_MOESM8_ESM.xlsx-Sheet1-Unnamed_31
Caption: of cell-type maps in the human cortex, we compiled cell-specific gene sets (N = **5**)  Supplementary Data 5

Genes (47): ELAVL2, EEF1A1, VWC2L, FERMT1, RAB3IP, GLIS3, BEX3, ADGRL4, HTR2A, TENM3, ANXA2, COL4A5, TRHDE, CSMD1, PFKFB2, SCN2A, LPAR1, APP, DLX1, KCNIP1, ARPP19, SHANK2, C10orf90, ARL4C, ESYT2, NCDN, BBOX1, NRG3, ABCA8, CST3, SRGN, FRMPD4, ENTPD3, EPHA3, B2M, CSF1R, KCNC2, ATP8B1, SRGAP2, KIF26B, NRIP3, KHDRBS2, SEZ6L, ACSS1, IL10RA, SERPINE2, SLC25A18
Column: 41467_2020_17051_MOESM8_ESM.xlsx-Sheet1-Unnamed_32
Caption: of cell-type maps in the human cortex, we compiled cell-specific gene sets (N = **5**)  Supplementary Data 5

Genes (48): NAV1, KALRN, TACC1, BMPR1B, PDP1, SERPINE2, SLIT1, PRELID2, PALMD, ELAVL2, SLC35F1, MAL, DIRAS2, PRKG1, SLC11A1, ADRA1A, SEMA6D, GDA, LPAR6, S100B, RALYL, FGFR1, HPGDS, NHSL1, ZNF536, ADGRF5, TCOF1, GRIP1, LHFPL6, PIK3R1, PLD5, OPHN1, RAB3B, SV2B, ZMAT4, ZEB1, GABBR2, PDE8A, SPOCK3, CNTNAP2, DCN, ASPA, CLDND1, SLC25A18, PLCB1, HSP90AA1, ZNF385D, SORL1
Column: 41467_2020_17051_MOESM8_ESM.xlsx-Sheet1-Unnamed_33
Caption: of cell-type maps in the human cortex, we compiled cell-specific gene sets (N = **5**)  Supplementary Data 5

Genes (50): ADGRA3, EDIL3, OLIG1, RGS7, SPARCL1, ATP8B4, KHDRBS2, CCK, FRMD4B, SYT4, LAMA2, TNIK, CARNS1, PTPRD, LEF1, TRHDE, RHOH, ADGRG1, PCDH10, HSP90AB1, SHTN1, APOLD1, SLC6A1, GRIK3, SPHKAP, DAGLB, VWC2, VSTM2A, TIMP2, OGFRL1, LINGO2, CACNG3, TRPM3, KCNIP1, SYNPR, ANLN, ST6GALNAC3, SRGAP2, PTPRT, TGM2, FRMD4A, ALDOA, TMEM132C, ACOT11, LHFPL6, HS3ST4, NPAS1, AMOT, PDGFRA, TENM2
Column: 41467_2020_17051_MOESM8_ESM.xlsx-Sheet1-Unnamed_34
Caption: of cell-type maps in the human cortex, we compiled cell-specific gene sets (N = **5**)  Supplementary Data 5

Genes (47): IQCJ-SCHIP1, KCNIP1, PRDM8, NTRK2, CERCAM, CHN1, NETO2, FN1, KCNH7, TNIK, TRIM2, PLPPR1, TMSB10, PABPC1, LRP1B, CHRM2, PGM2L1, GNG11, EGFR, ID3, TUBA1B, PLAGL1, OSMR, PRKG1, MT2A, BATF3, MAN2A1, STXBP5L, ADRA1A, PIP4K2A, PCP4, PLCH1, SLC9A9, SELENBP1, AHCYL2, CSMD3, CADPS, DNER, SYTL2, UNC5D, SPARCL1, ANKRD22, OLR1, SEZ6, SV2A, FGF13, SELENOW
Column: 41467_2020_17051_MOESM8_ESM.xlsx-Sheet1-Unnamed_35
Caption: of cell-type maps in the human cortex, we compiled cell-specific gene sets (N = **5**)  Supplementary Data 5

Genes (44): TTC3, PCDH7, GPD1, CNTNAP4, FSTL5, KCNQ3, GRM7, OAF, ANK1, TOX2, CX3CR1, FRMD5, RTN3, RAB3C, NTNG1, PRNP, CHN1, CHRNA7, PTN, ST8SIA5, HSPA1A, SEZ6L2, ARL15, SHROOM4, SYNPO2, DUSP1, DLGAP1, ECM1, HS6ST3, CPNE4, GPM6A, GPC5, FSTL4, MYO16, CABP1, MAST4, BCAS1, SETD5, MFSD2A, LRRC4C, CDH5, DLG2, SFXN5, KIT
Column: 41467_2020_17051_MOESM8_ESM.xlsx-Sheet1-Unnamed_36
Caption: of cell-type maps in the human cortex, we compiled cell-specific gene sets (N = **5**)  Supplementary Data 5

Genes (48): PIK3R5, SMOC1, CTNNA2, MKNK1, PRDM16, LUZP2, KCNC1, NECAB1, COL21A1, MYO16, ZNF804B, GABRG1, CCK, C1QA, CDH9, NRXN3, ELAPOR1, LRP1, SCN8A, CNTNAP2, PDE1C, NXPH2, TAGLN2, THY1, ATP1A1, APLP1, ACSS1, AHNAK, LRRC32, CALD1, HLA-DRA, DLGAP1, ST6GALNAC3, NTNG1, RIMS2, TMTC2, RPS6, KCNIP1, EYA4, SLC17A7, OLFM3, OLFML1, TMEM144, KCTD16, SNRPN, NLGN1, NPAS3, ROBO1
Column: 41467_2020_17051_MOESM8_ESM.xlsx-Sheet1-Unnamed_37
Caption: of cell-type maps in the human cortex, we compiled cell-specific gene sets (N = **5**)  Supplementary Data 5

Genes (45): ANKRD44, CREG2, ASIC4, ARHGAP36, ST6GALNAC5, PLS3, GIMAP6, SEMA3G, BASP1, SYT1, CCSER1, GPR34, CNDP1, MYO1D, DRC11, PTPRT, FAT1, ENTPD3, TRIL, SPTBN1, RBFOX1, TAGLN2, PLIN5, SYNDIG1, CNTN5, SCN1B, HSP90AB1, TAOK3, KALRN, GRIA1, ANKRD55, PDE7B, FBXL7, ZEB1, GNAS, GLI3, RIT2, LINGO2, KCNAB1, SP100, PHLPP1, NPAS3, RGS1, ZNF804A, SORCS1
Column: 41467_2020_17051_MOESM8_ESM.xlsx-Sheet1-Unnamed_38
Caption: of cell-type maps in the human cortex, we compiled cell-specific gene sets (N = **5**)  Supplementary Data 5

Genes (51): PDE4D, RPL41, CDH12, SYT11, CTNNA2, MAN1A2, IL1RAPL1, LAPTM5, KLHL5, TTYH1, SH2B3, INPP4B, GJA1, XKR4, CDK14, GPR83, DAB1, BCL11B, GRIN2A, YWHAH, PTPRM, DUSP11, ATRNL1, IQCJ-SCHIP1, IRAG1, EGFR, DLGAP1, YWHAG, CREB5, LUM, OPCML, TMEM132D, OMD, L3MBTL4, CA14, GJD3, TRPM3, RAB3C, ARHGAP29, FCER1G, KCTD16, GABRG3, IGF1, NKAIN2, DNM1, DIAPH2, LHFPL6, DPYD, MAML2, AMER2, KCNQ5
Column: 41467_2020_17051_MOESM8_ESM.xlsx-Sheet1-Unnamed_39
Caption: of cell-type maps in the human cortex, we compiled cell-specific gene sets (N = **5**)  Supplementary Data 5

Genes (46): DOCK4, ENTPD3, MEF2C, FN1, CLSTN1, IGF1R, RYR2, GABRA1, SOBP, TRPC3, ABCA9, REL, KAZN, SKAP2, PDE8B, TMEM165, SLC7A5, NTM, LRP8, CRH, SLC24A2, AAK1, GHR, ELOVL2, TUBA1A, ZNF488, CKMT1B, KCNQ5, COL21A1, KALRN, GABRA2, NRG3, NRG1, ASTN2, EDIL3, RGS4, HTR2A, RYR3, TM4SF1, CHGA, NCAM2, SLIT1, CPNE4, CDH20, FGF13, ZNRF3
Column: 41467_2020_17051_MOESM8_ESM.xlsx-Sheet1-Unnamed_40
Caption: of cell-type maps in the human cortex, we compiled cell-specific gene sets (N = **5**)  Supplementary Data 5

Genes (44): MPHOSPH8, STXBP6, CILK1, SHISA6, PDE1A, SLC6A1, TOX2, BRINP1, MGAT4C, CHGA, TBC1D22A, SNTG1, KAZN, HAPLN2, CD53, GAD1, SLC4A8, PIP4K2A, DOCK5, IGFBP7, SLC7A10, UACA, TNFSF8, ATRNL1, FGFR3, GAD2, PRPF38B, DYNLL1, ZIC4, PREX2, ARPP21, KCNT2, TRMT9B, DLC1, KCNQ5, SLC2A13, SLC44A5, ZNRF3, GRIP1, CYYR1, FSTL5, TUT7, COL4A5, PHACTR1
Column: 41467_2020_17051_MOESM8_ESM.xlsx-Sheet1-Unnamed_41
Caption: of cell-type maps in the human cortex, we compiled cell-specific gene sets (N = **5**)  Supplementary Data 5

Genes (44): RBMS3, PARD3B, PLEKHA5, DLGAP2, PLEKHH1, PDGFB, ACSBG1, DBNDD2, KCNJ3, NTNG1, R3HDM1, CELF2, DOCK10, NFKBIA, SLIT1, TOX3, MDGA2, VCAN, C8orf34, HLA-E, GPC5, IL1B, EIF4A2, KHDRBS3, GAPDH, GLUL, KCNH5, CACHD1, KMO, GALNT18, PLCL1, RBFOX1, DPP6, SLC25A48, RGS5, SEMA3E, FMN1, ERMN, SERPING1, NCKAP5, DSCAM, PRPF38B, SPARCL1, COL19A1
Column: 41467_2020_17051_MOESM8_ESM.xlsx-Sheet1-Unnamed_42
Caption: of cell-type maps in the human cortex, we compiled cell-specific gene sets (N = **5**)  Supplementary Data 5

Genes (45): ELOVL1, NKAIN2, STMN2, CAMK2A, PTPRT, TMSB10, JCAD, SCARA3, SCG2, ENO2, RBMS3, COL11A1, ADM, CNTNAP2, LRP8, SERINC1, SHISA9, COL4A5, NELL2, UBC, ASIC2, LDB3, FRMD4A, RTN1, RUNDC3B, KLF2, RXFP1, CIT, PDE4D, TMTC1, CRACD, CD53, EPB41L2, GRIA1, HHIP, PALLD, MEF2C, SFMBT2, SLC16A1, GLIS3, NRGN, CNTN4, SERPINB9, CLMN, NCAN
Column: 41467_2020_17051_MOESM8_ESM.xlsx-Sheet1-Unnamed_43
Caption: of cell-type maps in the human cortex, we compiled cell-specific gene sets (N = **5**)  Supplementary Data 5

Genes (46): CLDND1, CPE, KAZN, PSAP, GABRG2, COBLL1, SPARCL1, CNTN4, CPNE4, TENM1, GABRG3, SYNPR, TJP1, GULP1, IFITM3, SLC38A5, NINJ2, SOX9, SYP, CNDP1, ACTG1, NOVA1, ADHFE1, NPAS3, ZNF385B, NSF, LUZP2, CADPS, KCNQ5, CNTN5, RORA, GLIS3, BCAS1, ICAM1, LILRB4, CSMD1, RYR3, CRACD, PLEKHG3, RBFOX1, THSD7A, SV2B, DPP6, LDLRAD4, ATRNL1, CDH8
Column: 41467_2020_17051_MOESM8_ESM.xlsx-Sheet1-Unnamed_44
Caption: of cell-type maps in the human cortex, we compiled cell-specific gene sets (N = **5**)  Supplementary Data 5

Genes (44): FA2H, ASIC2, ZMAT4, ACOT11, PLCL1, ALK, FRMPD4, RBMS3, CD22, BLNK, NRGN, LRP1B, CREG2, PLXNA4, ARHGAP29, MYRF, SYNE2, SLC4A10, YWHAG, KCNC2, SPON1, GAD1, SPARCL1, DOCK9, TENM4, FCHSD2, ANO3, SV2C, CHD5, MARCKSL1, COL3A1, NCAN, ENTREP1, DAB1, PSD2, AIF1, MAGI3, TAOK3, ZFP36L2, RTN4, TJP1, PTPRE, PID1, PRODH
Column: 41467_2020_17051_MOESM8_ESM.xlsx-Sheet1-Unnamed_45
Caption: of cell-type maps in the human cortex, we compiled cell-specific gene sets (N = **5**)  Supplementary Data 5

Genes (45): KCNB2, CNTN3, IL33R, SHROOM3, ZNF804A, NKAIN3, ELMO1, SFRP1, MSI2, IFITM2, RANBP3L, PREX2, PCSK6, FMN1, PCDH15, ATP2B1, MYRIP, NAV3, PXK, DLGAP2, THSD7A, STMN2, KCNH8, GABRG3, NHS, PTPRK, GPX1, UBAC2, ARL4C, KALRN, AGBL4, GRIP1, PCDH9, SORCS1, SUSD4, ADAMTS17, COXFA4, ADCY2, AGT, SCG2, ARPP21, ARHGAP24, PTPRM, TBX18, ADRA1A
Column: 41467_2020_17051_MOESM8_ESM.xlsx-Sheet1-Unnamed_46
Caption: of cell-type maps in the human cortex, we compiled cell-specific gene sets (N = **5**)  Supplementary Data 5

Genes (45): PCSK2, CLU, DPYD, BACH1, NRG1, SLC25A37, HLA-DPB1, ENPP2, CRACD, COL19A1, ASPN, BGN, GRM7, NKX3-1, GAD1, CUX2, DSCAM, PEBP1, SLC2A1, KHDRBS3, ARL4C, FLRT2, APOE, PTGDS, PSAP, DAB1, CASK, TESPA1, MTCH1, EPHA5, AFAP1, HSP90AA1, FGF14, COL11A1, TCF4, AHCYL2, HLA-A, MAML3, PRODH, CPLX1, KCNIP1, GRIN3A, GRM3, SCN1A, FA2H
Column: 41467_2020_17051_MOESM8_ESM.xlsx-Sheet1-Unnamed_47
Caption: of cell-type maps in the human cortex, we compiled cell-specific gene sets (N = **5**)  Supplementary Data 5

Genes (48): RBFOX1, MGST1, RNF213, DSCAM, STMN1, NR3C2, INHBA, DLX6, CSMD1, CAVIN1, EPHB6, HIF1A, TMBIM6, STRN, TESC, EPHA6, SFXN5, NXPH1, CCK, MACF1, NPAS3, LUZP2, EDNRA, THSD7A, CERCAM, SMOC2, DLG2, MBNL1, LHX2, ENG, SPOCK3, CHST11, SLC17A7, TAFA2, CACNG8, PTEN, MAN2A1, CNTNAP2, PEBP1, TMEM132D, RAB3B, NKAIN2, TOX, CNTN2, CHRDL1, PRODH, GABRA1, SCN3A
Column: 41467_2020_17051_MOESM8_ESM.xlsx-Sheet1-Unnamed_48
Caption: of cell-type maps in the human cortex, we compiled cell-specific gene sets (N = **5**)  Supplementary Data 5

Genes (47): REV3L, SYT7, CYP2E1, ELAVL2, PLXDC2, TRIM59, YWHAB, RNASE1, ZNF804B, GALNT17, NELL2, SEMA6D, RASGRF2, TRPC5, HSPA8, OXCT1, PCCA, DLGAP2, MTUS2, TSC22D1, NTM, GLUD1, DNER, STX1A, PCP4L1, RGS20, CYP4V2, MYL9, DGKD, TIMP2, PTPRG, SLC24A2, PLD5, RIMS2, IGF2, PDZD2, PRKCB, GRIK3, ABR, ITIH5, CNTNAP2, PLPP3, B3GNT5, ROBO2, VAMP5, PLD1, SNX22
Column: 41467_2020_17051_MOESM8_ESM.xlsx-Sheet1-Unnamed_49
Caption: of cell-type maps in the human cortex, we compiled cell-specific gene sets (N = **5**)  Supplementary Data 5

Genes (40): CDH9, CALN1, JUNB, CAMK2G, IRAK2, TNFSF15, ACSL6, ZNF385D, COL16A1, RGS6, SRRM1, CTXND1, TUBB4A, MAML2, GAD1, PDE4B, ELAVL4, ARPP19, SATB2, HEPH, RASGRF2, PTPRB, NDST3, BRINP1, TMEM132C, UBB, SLC17A7, GLUD1, ENC1, COL4A1, UCHL1, PTPRM, SDK1, PPFIBP1, MYRIP, ACSS1, GABRG3, CADPS, BTNL9, RHOBTB2
Column: 41467_2020_17051_MOESM8_ESM.xlsx-Sheet1-Unnamed_50
Caption: of cell-type maps in the human cortex, we compiled cell-specific gene sets (N = **5**)  Supplementary Data 5

Genes (46): APP, CLSTN1, AK5, TTC31, TYROBP, RERG, APOE, LDB2, BCAN, MFAP4, ANKRD55, CYP19A1, SLC6A11, RAB3C, FOXC1, HIP1, HSPA1B, GAD2, NPTN, MTUS2, TENM2, SORCS1, SLC44A1, RYR2, GNAS, PTK2, STXBP5L, CAVIN2, CYRIB, ABTB3, MAST3, NRG1, AGBL4, PPP1R16B, SLC24A2, SGCD, TACC1, EPB41L2, NETO2, FOXP2, CARMIL1, PRKCE, PLCB4, RPS6KA2, ICAM2, SPHKAP
Column: 41467_2020_17051_MOESM8_ESM.xlsx-Sheet1-Unnamed_51
Caption: of cell-type maps in the human cortex, we compiled cell-specific gene sets (N = **5**)  Supplementary Data 5

Genes (41): NHERF2, CUX1, CHSY3, TULP4, SLC35F3, UBE2E2, KCNH5, CHRM3, PGK1, TENM2, THSD4, IPCEF1, TMTC1, SOCS6, OPCML, CAMKK1, EZR, NLGN1, ZNF519, IL6ST, NRXN3, TMEM165, PTPRK, PLEKHA1, NAV2, SPOCK1, ILDR2, SLCO1A2, ZBTB20, XKR4, TTN, POU6F2, MEF2C, BRINP3, ZNF536, EIF4A2, SHC4, F3, VSNL1, TSHZ2, CD300C
Column: 41467_2020_17051_MOESM8_ESM.xlsx-Sheet1-Unnamed_52
Caption: of cell-type maps in the human cortex, we compiled cell-specific gene sets (N = **5**)  Supplementary Data 5

Paper: PMC7335069 (part 1 of 6)
